Gene lists read by software from the paper's tables and supplementary files (Rummagene). Names were converted to human gene symbols, whatever the organism studied; row order is not kept.

Genes (9): CACNA1G, CACNA1H, CACNA1I, CACNA1C, CACNA1B, CACNA1A, CACNA1S, CACNA1E, CACNA1F
Column: 41467_2025_66779_MOESM1_ESM.pdf-1-Gene

Paper: PMC12749645
